Paper: PMC11813787
Source: Rummagene, which extracts columns of genes from supplementary tables. Genes are given as human symbols even where the study used another organism, and not in the table's order.

Column: DataSheet1.docx-2-CD8_T_Cells
Genes (25): B3GAT1, CCL5, CCR7, CD38, CD52, CD69, CD74, CRIP1, CTLA4, GNLY, GZMA, GZMB, GZMH, GZMK, HAVCR2, IFNG, IL7R, KLRC1, KLRC2, KLRC3, KLRG1, KLRK1, LAG3, PDCD1, PRF1

Column: DataSheet1.docx-2-Unnamed_1
Genes (24): B3GAT1, CCL5, CCR7, CD38, CD52, CD69, CD74, CRIP1, GNLY, GZMA, GZMB, GZMH, GZMK, HAVCR2, IFNG, IL7R, KLRC1, KLRC2, KLRC3, KLRG1, KLRK1, LAG3, PDCD1, PRF1

Column: DataSheet1.docx-2-CD4_T_Cells
Genes (23): B3GAT1, CCL4, CCL5, CCR6, CCR7, CD27, CD38, CD69, CTLA4, GNLY, GZMA, GZMB, GZMH, GZMK, HAVCR2, IFNG, IL7R, KLRB1, LAG3, NKG7, PDCD1, PRF1, RORC

Column: DataSheet1.docx-2-Unnamed_3
Genes (21): B3GAT1, CCL5, CCR6, CCR7, CD27, CD38, CD69, GNLY, GZMA, GZMB, GZMH, GZMK, HAVCR2, IFNG, IL7R, KLRB1, LAG3, NKG7, PDCD1, PRF1, RORC

Column: DataSheet1.docx-2-CD4_Tregs
Genes (15): CTLA4, EBI3, FOXP3, HAVCR2, IKZF2, IL10, IL2RA, LAG3, NOTCH1, NOTCH2, NOTCH3, NOTCH4, PDCD1, TGFB1, TIGIT

Column: DataSheet1.docx-2-Unnamed_5
Genes (14): CTLA4, EBI3, FOXP3, HAVCR2, IKZF2, IL10, IL2RA, LAG3, NOTCH1, NOTCH2, NOTCH3, PDCD1, TGFB1, TIGIT

Column: DataSheet1.docx-2-NK_Cells
Genes (22): B3GAT1, CD27, CD38, CSF2, FCGR3A, GNLY, GZMA, GZMB, GZMH, GZMK, HAVCR2, IFNG, KLRC1, KLRC2, KLRC3, KLRG1, KLRK1, LAG3, NCR1, NKG7, PRF1, TNF

Column: DataSheet1.docx-2-
Genes (20): B3GAT1, CD27, CD38, CSF2, FCGR3A, GNLY, GZMA, GZMB, GZMH, GZMK, HAVCR2, IFNG, KLRC1, KLRC2, KLRC3, KLRG1, KLRK1, LAG3, NKG7, PRF1

Column: DataSheet1.docx-3-
Genes (9): CD27, CTLA4, GZMB, GZMK, HAVCR2, KLRC1, LAG3, PDCD1, TIGIT

Column: DataSheet1.docx-4-ARLD_vs_CVH
Genes (8): CD27, CTLA4, GZMB, GZMK, HAVCR2, KLRC1, LAG3, PDCD1
